Paper: PMC3144958
Source: Rummagene, which extracts columns of genes from supplementary tables. Genes are given as human symbols even where the study used another organism, and not in the table's order.

Column: pone.0022859.s008.xls-Table_S1-Unnamed_1
Caption: genes (16.4% of total analyzed genes; HK genes and their FPEI were listed in **Table S1**)  The list of 2064 HK genes and their FPEI in 43 tissues. (XLS)  Click here for additional data file
Genes (2031): AARS1 AASDHPPT ABCC1 ABCE1 ABCF1 ABHD10 ABI1 ABL1 ACAA1 ACADM ACADVL ACAP2 ACAT1 ACAT2 ACBD3 ACP1 ACSL1 ACSL3 ACTB ACTG1 ACTMAP ACTN4 ACTR10 ACTR2 ACTR3 ACVR1 ADAR ADD1 ADD3 ADH5 ADI1 ADIPOR1 ADNP ADO ADRM1 ADSL ADSS2 AFTPH AGL AGPAT5 AHCY AHCYL1 AHSA1 AIMP1 AIMP2 AIP AKAP11 AKR1A1 AKR1B1 AKR7A2 ALAS1 ALDH6A1 ALDH9A1 ALDOA ALG5 ALG8 AMD1 AMZ2 ANAPC13 ANAPC5 ANKMY2 ANKRA2 ANKRD10 ANKRD17 ANKRD27 ANP32A ANP32B ANP32E ANXA1 ANXA2 ANXA5 ANXA7 AP2S1 AP3S1 AP5M1 APEX1 APH1A API5 APIP APLP2 APMAP APOO APP APTX ARCN1 ARF1 ARF3 ARF4 ARFGAP2 ARFGAP3 ARFGEF1 ARFGEF2 ARGLU1 ARHGAP1 ARHGEF2 ARHGEF7 ARID4B ARID5B ARL5A ARL6IP1 ARL6IP4 ARL6IP5 ARL8B ARMC8 ARMCX3 ARPC1A ARPC2 ARPC3 ARPC5 ARPC5L ARPP19 ASAH1 ASH2L ASNSD1 ASXL1 ASXL2 ATF4 ATG14 ATG2A ATG3 ATG4A ATG5 ATG9A ATIC ATP1A1 ATP1B3 ATP2A2 ATP5F1A ATP5F1B ATP5F1C ATP5F1E ATP5IF1 ATP5MC2 ATP5MC3 ATP5ME ATP5MF ATP5MG ATP5MJ ATP5PB ATP5PD ATP5PF ATP5PO ATP6AP1 ATP6AP2 ATP6V0B ATP6V0C ATP6V0D1 ATP6V0E1 ATP6V1A ATP6V1B2 ATP6V1D ATP6V1F ATP6V1G1 ATP6V1H ATP8B1 ATRAID ATXN10 AUH AUP1 AURKAIP1 AZIN1 B2M B4GALT3 B4GALT5 BAG1 BAG5 BAG6 BANF1 BASP1 BAZ2B BBLN BBX BCAP31 BCAS2 BCL2L13 BCL6 BCLAF1 BCS1L BDH2 BECN1 BET1 BEX3 BIRC2 BLCAP BMI1 BNIP3L BRD1 BRD2 BRD3 BRD4 BRD7 BSDC1 BTAF1 BTBD1 BTF3 BTG1 BUB3 BUD23 BUD31 BZW1 BZW2 C11orf58 C19orf53 C1D C1GALT1C1 C1QBP C1orf174 C1orf216 C2orf42 C5orf15 C6orf62 C8orf33 C9orf78 CAAP1 CAB39 CACYBP CALCOCO2 CALM1 CALR CAMLG CAMTA2 CANX CAP1 CAPN2 CAPRIN1 CAPRIN2 CAPZA1 CAPZA2 CAPZB CARS1 CASC3 CASP9 CAST CBFB CBR4 CBX1 CBX3 CBX6 CCDC28A CCDC47 CCDC90B CCDC91 CCNB1IP1 CCNC CCNG1 CCNH CCNI CCNL1 CCT2 CCT3 CCT4 CCT6A CCT7 CCT8 CD164 CD46 CD47 CD59 CD63 CD74 CD81 CD99 CDC123 CDC16 CDC23 CDC25B CDC42 CDC50A CDC5L CDIPT CDK11A CDK2AP1 CDK4 CDK5RAP3 CDKN1B CEBPB CEBPD CEP350 CERS6 CES2 CETN2 CFAP20 CFAP298 CFL1 CFLAR CGGBP1 CGRRF1 CHCHD2 CHCHD3 CHD4 CHD9 CHERP CHFR CHMP2A CHMP2B CHMP5 CHMP7 CHORDC1 CHPT1 CHSY1 CHTOP CIAO2B CIAPIN1 CIB1 CIRBP CKAP4 CLCN3 CLINT1 CLIP1 CLK4 CLNS1A CLP1 CLPX CLSTN1 CLTA CLTC CMPK1 CMTM6 CNBP CNDP2 CNIH1 CNNM3 CNOT1 CNOT2 CNOT7 CNOT8 COA3 COG2 COG5 COLGALT1 COMMD3 COMMD8 COPA COPB1 COPB2 COPS2 COPS3 COPS4 COPS5 COPS6 COPS8 COPZ1 COQ10B CORO1C COX17 COX4I1 COX5A COX5B COX6A1 COX6B1 COX6C COX7A2 COX7A2L COX7B COX7C COX8A COXFA4 CPNE1 CPNE3 CPSF7 CRADD CREB3L2 CREBL2 CREG1 CRELD2 CRLF3 CROT CRTC3 CRY1 CRYZ CSDE1 CSE1L CSNK1A1 CSNK1D CSNK2A2 CSNK2B CSRP1 CSTB CSTF3 CTBP1 CTCF CTDNEP1 CTDSP2 CTNNA1 CTNNB1 CTR9 CTSB CTSH CTSK CTSO CUEDC2 CUL1 CUL3 CUTA CWC25 CYB5A CYB5R1 CYB5R3 CYCS CYREN CYRIB DAD1 DARS1 DAZAP1 DAZAP2 DBI DCAF6 DCK DCP2 DCPH1 DCTD DCTN3 DCTN6 DCUN1D1 DDB1 DDHD2 DDOST DDX1 DDX10 DDX17 DDX18 DDX21 DDX24 DDX39A DDX3X DDX41 DDX42 DDX47 DDX5 DDX50 DECR1 DEGS1 DEK DENR DERA DERL1 DGLUCY DHRS7 DHX15 DHX16 DHX29 DHX30 DHX32 DHX40 DIABLO DICER1 DLD DMTF1 DMXL1 DNAAF5 DNAJA1 DNAJB1 DNAJB9 DNAJC13 DNAJC2 DNAJC24 DNAJC8 DNAJC9 DNTTIP2 DPAGT1 DPM1 DPP8 DPYSL2 DROSHA DSTN DUSP1 DUSP11 DUSP22 DUT DYNC1H1 DYNC1I2 DYNLL1 DYNLRB1 DYNLT1 DYNLT3 EAPP ECHS1 ECI2 ECPAS EDF1 EEF1A1 EEF1B2 EEF1D EEF1G EEF2 EFCAB14 EFR3A EGLN1 EID1 EIF1 EIF1AX EIF1B EIF2AK1 EIF2B2 EIF2B5 EIF2S1 EIF2S2 EIF3A EIF3B EIF3C EIF3D EIF3E EIF3F EIF3G EIF3H EIF3I EIF3J EIF3K EIF3L EIF3M EIF4A1 EIF4A2 EIF4A3 EIF4B EIF4E EIF4G1 EIF4G2 EIF4H EIF5 EIF6 ELAVL1 ELF2 ELOA ELOB ELOC EMC2 EMC3 EMC6 EMC7 ENDOD1 ENGASE ENO1 ENOPH1 ENSA EOLA1 EOLA2 EP300 EPM2AIP1 EPS15 ERBIN ERGIC3 ERH ERLIN2 ERP29 ERP44 ESD ETF1 ETFA ETFB ETHE1 EWSR1 EXOC1 EXOSC8 FAM117A FAM120A FAM131A FAM13B FAM162A FAM168B FAM32A FAM3C FAM53C FAM89B FAM8A1 FAU FBL FBXL12 FBXL14 FBXL5 FBXO21 FBXO28 FBXO34 FBXO46 FBXO7 FBXO9 FBXW12 FBXW2 FCER1G FDFT1 FDX1 FERRY3 FIBP FICD FIG4 FIS1 FKBP1A FKBP3 FLNA FLOT1 FMR1 FNBP1 FNBP4 FNTA FOXJ2 FOXJ3 FOXO3 FRYL FTH1 FTL FTO FUS FXR1 FXYD5 FYN G3BP1 G3BP2 GAA GABARAP GABARAPL2 GAK GALNT1 GALNT11 GALNT2 GAPDH GAPVD1 GARRE1 GBE1 GBF1 GCLC GCSH GDI1 GDI2 GGA1 GGCT GGNBP2 GHITM GIGYF2 GLG1 GLO1 GLOD4 GLRX2 GLRX3 GLUD1 GLUL GMFB GMPR2 GMPS GNAI3 GNAS GNB1 GNB2 GNE GNG10 GNG5 GNL3 GNPAT GOLGA4 GOLGA5 GOLGA7 GOLGB1 GOLPH3 GORASP2 GOSR1 GOT2 GPBP1L1 GPI GPX1 GPX4 GRHPR GRSF1 GSK3B GSS GSTM1 GSTM2 GSTO1 GSTP1 GTF2A2 GTF2E1 GTF2H5 GTF3A GTPBP3 GTPBP4 GTPBP6 GUK1 GUSB GYG1 H2AZ1 H2AZ2 H2BC21 H3-3B HACD2 HADHB HAT1 HAUS2 HAX1 HBB HDAC2 HDAC3 HDDC2 HDGF HDHD5 HEBP1 HEBP2 HECA HECTD3 HECTD4 HERC1 HERC2 HERPUD1 HEXB HGS HIF1A HIGD1A HIGD2A HINT1 HLA-A HLA-B HLA-C HLA-DPB1 HLA-E HLA-F HLTF HMG20A HMGB1 HMGB2 HMGN1 HMGN2 HMGN3 HMGN4 HMGXB4 HNRNPA0 HNRNPA1 HNRNPA2B1 HNRNPA3 HNRNPAB HNRNPC HNRNPD HNRNPDL HNRNPH1 HNRNPH2 HNRNPH3 HNRNPK HNRNPM HNRNPR HNRNPU HPF1 HPRT1 HSBP1 HSD17B10 HSD17B11 HSD17B12 HSD17B4 HSP90AA1 HSP90AB1 HSP90B1 HSPA1A HSPA5 HSPA8 HSPA9 HSPD1 HSPE1 HSPH1 HUWE1 HYOU1 IARS1 IARS2 ICE1 ICMT IDE IDH3A IDH3B IDI1 IER2 IER3 IER5 IFITM1 IFITM2 IFNGR1 IFNGR2 IFRD1 IFT88 IGBP1 IK ILF2 ILF3 IMMT IMP3 IMPA1 IMPDH2 ING3 INPP1 INPP5A INTS11 IPO13 IPO5 IPO7 IRAK1 IRS2 ISCU ITGAE ITGB1 ITGB3BP ITM2B ITPRID2 ITSN2 IVNS1ABP JAK1 JARID2 JMJD1C JTB JUN JUND KARS1 KAT6A KAT7 KBTBD2 KCMF1 KDELR2 KDM2A KDM3A KDM3B KHDC4 KHDRBS1 KHSRP KIAA0232 KIAA0930 KIF3B KIF5B KLC1 KLHDC2 KLHDC3 KLHL9 KMT5B KPNA2 KPNA3 KPNB1 KRAS KRCC1 KRT10 KTN1 KXD1 KYAT3 LAMP1 LAMP2 LAMTOR3 LAMTOR5 LAP3 LAPTM4A LARP1 LARS1 LASP1 LBR LDHA LDHB LEPROT LEPROTL1 LGALS1 LGALS3 LIPA LMBRD1 LPAR6 LPGAT1 LRBA LRPAP1 LRPPRC LRRC40 LRRC47 LRRC59 LRRFIP1 LSG1 LSM14A LSM2 LSM3 LSM4 LSM6 LTA4H LTN1 LUC7L2 LUC7L3 LYPLA1 LYPLA2 LYRM1 LYSET MACF1 MACROH2A1 MAEA MAGOH MAK16 MAML1 MAN2C1 MAP1LC3B MAP2K1 MAP3K11 MAP3K7 MAPK1 MAPK1IP1L MAPK6 MAPRE1 MARCHF6 MARCHF7 MARCHF8 MARCKSL1 MARF1 MARK3 MAT2A MAT2B MATR3 MBD4 MBNL1 MCCC1 MCFD2 MCL1 MCTS1 MCUR1 MDH1 MDH2 MEA1 MEAF6 MED13 MED13L MED23 METAP1 METTL5 METTL9 MFAP1 MFF MFN2 MFSD1 MGAT1 MGLL MGST3 MIA3 MICU2 MIEF1 MIF MKNK1 MKNK2 MKRN1 MLEC MLF2 MLH1 MLX MMADHC MMD MOAP1 MOB4 MORF4L1 MORF4L2 MOSPD1 MPC1 MPC2 MPRIP MRFAP1L1 MRPL15 MRPL16 MRPL18 MRPL20 MRPL23 MRPL3 MRPL33 MRPL40 MRPL48 MRPL49 MRPL57 MRPL9 MRPS10 MRPS14 MRPS22 MRPS30 MRPS35 MSL1 MSN MSRA MT2A MTA1 MTCH1 MTCH2 MTDH MTHFS MTMR1 MTMR4 MTMR6 MTMR9 MTO1 MTR MTREX MUS81 MXI1 MXRA7 MYD88 MYDGF MYH9 MYL12B MYL6 MZT2A MZT2B N4BP1 N4BP2L2 NAA16 NAA50 NAA60 NACA NAE1 NAMPT NANS NAP1L1 NARS1 NARS2 NAT10 NAXD NBN NBPF10 NBR1 NCBP2 NCOA4 NCOA6 NCOR1 NDEL1 NDFIP1 NDRG1 NDUFA1 NDUFA13 NDUFA2 NDUFA3 NDUFA6 NDUFA8 NDUFAB1 NDUFAF3 NDUFB1 NDUFB11 NDUFB2 NDUFB3 NDUFB4 NDUFB5 NDUFB6 NDUFB8 NDUFC1 NDUFC2 NDUFS1 NDUFS2 NDUFS3 NDUFS4 NDUFS5 NDUFS6 NDUFS7 NDUFV1 NDUFV2 NEDD8 NEK4 NEK7 NELFB NELFCD NEMF NFE2L1 NFE2L2 NFIL3 NFKBIA NFU1 NGRN NHP2 NIPA2 NIPSNAP2 NISCH NIT2 NME1 NMRK1 NOC3L NOL11 NOL7 NOL9 NOLC1 NONO NOP10 NOP14 NOP53 NOP56 NOSIP NOTCH2 NPC2 NPEPPS NPM1 NPTN NR3C1 NRDC NRIP1 NSA2 NSFL1C NSL1 NSMAF NSUN5 NT5C2 NUCKS1 NUCLEOLIN NUDC NUDT9 NUP133 NUP153 NUP37 NUP43 NUP85 NUTF2 NXF1 OAT OAZ1 OGA OGT OLA1 OPA1 OPHN1 OPN3 ORAI3 OS9 OSBP OSBPL11 OSBPL8 OSBPL9 OSER1 OTUB1 OXSR1 P4HA1 P4HB P4HTM PA2G4 PABPC1 PABPC3 PABPC4 PABPN1 PACSIN2 PAFAH1B1 PAICS PAIP1 PANK2 PANK4 PAPOLA PAPSS1 PARK7 PARL PARP1 PARP12 PAXBP1 PAXIP1 PCBP1 PCBP2 PCF11 PCID2 PCM1 PCMT1 PCMTD2 PCNA PCNP PDCD10 PDCD6IP PDE4C PDHA1 PDHB PDHX PDIA3 PDIA6 PDLIM1 PDXDC1 PDXK PEA15 PEBP1 PEF1 PER1 PEX11B PEX2 PFDN2 PFDN5 PFKM PFN1 PGAM1 PGF PGK1 PGM1 PGRMC1 PGRMC2 PHB1 PHB2 PHC2 PHF1 PHF10 PHKB PIGB PIGF PIGG PIGP PIH1D1 PIK3C2A PIK3R1 PIM1 PIN4 PITPNB PITPNC1 PJA1 PJA2 PKN2 PLCG2 PLEKHB2 PLEKHJ1 PLOD3 PLSCR3 PNISR PNMA1 PNN PNPO PNRC1 PNRC2 POLDIP3 POLE3 POLR1B POLR1D POLR2B POLR2C POLR2G POLR2H POLR2I POLR2K POLR2L POLR3E POMP POP4 POP5 POP7 PPA1 PPA2 PPIA PPIB PPID PPM1B PPP1CB PPP1CC PPP1R11 PPP1R2 PPP1R7 PPP2CA PPP2CB PPP2R2A PPP2R5D PPP2R5E PPP3CA PPP3CB PPP4R1 PPP6C PPP6R3 PPT1 PPWD1 PRDX1 PRDX3 PRDX4 PRDX6 PREB PRKACB PRKAR1A PRKCI PRKRA PRNP PRORP PRP4K PRPF40A PRPF8 PRPS1 PRPSAP1 PRPSAP2 PRR11 PRRC2C PSAP PSEN1 PSMA1 PSMA2 PSMA3 PSMA4 PSMA6 PSMB1 PSMB2 PSMB3 PSMB4 PSMB5 PSMB6 PSMB7 PSMC1 PSMC2 PSMC5 PSMC6 PSMD1 PSMD10 PSMD11 PSMD12 PSMD13 PSMD14 PSMD2 PSMD4 PSMD6 PSMD8 PSME1 PSME2 PSMF1 PSMG2 PSPC1 PTBP1 PTBP2 PTDSS1 PTGES3 PTMA PTP4A1 PTP4A2 PTPN1 PTPRO PTS PTTG1IP PUF60 PUM1 PUM2 PURA PWP1 PYROXD1 QDPR QKI R3HDM2 R3HDM4 RAB11A RAB14 RAB1A RAB21 RAB22A RAB2A RAB3GAP1 RAB4A RAB5A RAB5B RAB5IF RAB6A RAB7A RAB8A RAB9A RABAC1 RABGAP1 RABGGTB RAC1 RACK1 RAD21 RAD23B RAE1 RAF1 RALB RALY RAN RANBP2 RANBP9 RAP1A RAP2B RASA1 RB1CC1 RBBP4 RBBP7 RBL2 RBM22 RBM23 RBM25 RBM3 RBM39 RBM5 RBM6 RBM7 RBMX RBPJ RBX1 RCBTB2 RCHY1 RCOR1 RDH14 REEP5 RELA RER1 RESF1 RETREG2 RETREG3 REV1 REXO2 RFK RGL2 RHEB RHOA RHOG RHOQ RHOT1 RING1 RIOK3 RLF RMC1 RMDN3 RNASET2 RNF10 RNF11 RNF111 RNF114 RNF115 RNF13 RNF138 RNF139 RNF14 RNF187 RNF34 RNF38 RNF44 RNF7 RNH1 RNPEP RNPS1 RO60 ROCK1 RPA1 RPA2 RPF1 RPL10 RPL10A RPL11 RPL12 RPL13 RPL13A RPL14 RPL15 RPL17 RPL18 RPL19 RPL21 RPL22 RPL23 RPL23A RPL24 RPL26L1 RPL27 RPL27A RPL28 RPL29 RPL3 RPL30 RPL31 RPL32 RPL34 RPL35 RPL35A RPL36 RPL36A RPL36AL RPL37 RPL37A RPL38 RPL39 RPL4 RPL41 RPL5 RPL6 RPL7 RPL7A RPL8 RPL9 RPLP0 RPLP1 RPLP2 RPN1 RPN2 RPP30 RPS10 RPS11 RPS12 RPS13 RPS14 RPS15 RPS15A RPS16 RPS17 RPS18 RPS19 RPS2 RPS20 RPS23 RPS24 RPS25 RPS26 RPS27 RPS27A RPS27L RPS28 RPS29 RPS3 RPS3A RPS4X RPS5 RPS6 RPS7 RPS8 RPS9 RPSA RRAGA RRAGC RRM1 RSL24D1 RSRC2 RSRP1 RTCB RTF2 RTL8C RTN3 RTN4 RTRAF RUFY1 RWDD1 RYBP S100A6 SACM1L SAE1 SAMM50 SAP130 SAP18 SAP30BP SAR1B SARAF SART1 SAT1 SCAF11 SCAF8 SCAMP2 SCAMP3 SCFD1 SCP2 SCPEP1 SDAD1 SDCBP SDF4 SDHA SDHB SDHC SDHD SDR39U1 SEC11A SEC13 SEC16A SEC24A SEC24B SEC24C SEC31A SEC61B SEC61G SEC62 SEC63 SECISBP2 SEH1L SELENOF SELENOT SELENOW SEPHS2 SEPTIN7 SERBP1 SERF2 SERINC1 SERINC3 SERP1 SERTAD2 SESN1 SET SETD1B SETD3 SF1 SF3A1 SF3A3 SF3B1 SF3B5 SFPQ SGK1 SGMS1 SH2B3 SH3BGRL SH3BP5 SH3GLB1 SH3YL1 SHC1 SHLD2 SHOC2 SIAH1 SIDT2 SINHCAF SIRT1 SIRT2 SKIC8 SKP1 SLBP SLC12A2 SLC12A7 SLC25A16 SLC25A20 SLC25A3 SLC25A36 SLC25A38 SLC25A4 SLC25A46 SLC25A5 SLC25A6 SLC30A9 SLC35A1 SLC35E1 SLC37A4 SLC38A2 SLC39A6 SLC61A1 SLIRP SLK SLTM SMAD2 SMAP1 SMARCC2 SMARCE1 SMG8 SMIM7 SMNDC1 SNRK SNRNP200 SNRNP70 SNRPB SNRPB2 SNRPD1 SNRPD2 SNRPE SNRPF SNRPG SNU13 SNW1 SNX2 SNX27 SNX3 SNX4 SOD1 SON SP3 SPAG7 SPAG9 SPCS1 SPCS3 SPEN SPG11 SPG21 SPOP SPSB3 SPTLC1 SREK1 SRI SRP14 SRP19 SRP54 SRP72 SRP9 SRPK1 SRPRA SRRM1 SRRM2 SRRT SRSF1 SRSF10 SRSF11 SRSF2 SRSF3 SRSF4 SRSF5 SRSF6 SRSF7 SRSF8 SRSF9 SS18L2 SSB SSBP1 SSH1 SSR1 SSR2 SSR4 ST13 STAG2 STAM STAMBP STARD7 STAT1 STAT3 STAU1 STK24 STOML2 STRAP STUB1 STX16 STX8 STXBP3 SUB1 SUCLG1 SUMO1 SUMO2 SUMO3 SUN2 SUPT16H SUPT5H SUSD6 SUZ12 SYF2 SYNCRIP SYNE3 SYPL1 TAB2 TACC1 TAF10 TAF11 TAF1D TAF2 TAF7 TAF9 TALDO1 TANK TARDBP TASOR TASOR2 TAX1BP1 TBC1D10B TBC1D15 TBC1D22A TBC1D9B TBCA TBCB TBK1 TBP TBPL1 TCEA1 TCERG1 TCF12 TCF25 TCP1 TCTN3 TDG TDP2 TENT4A TERF2 TERF2IP TEX261 TFB1M TFB2M TFDP1 TFG TFRC TGOLN2 THAP11 THAP12 THAP4 THOC7 THUMPD1 THYN1 TIA1 TIMCC TIMM17A TIMM8B TIMM9 TIPARP TM2D1 TM2D3 TM9SF1 TM9SF2 TM9SF3 TM9SF4 TMA7 TMBIM4 TMBIM6 TMCO1 TMED10 TMED2 TMED5 TMED9 TMEM123 TMEM126B TMEM131 TMEM134 TMEM147 TMEM14B TMEM164 TMEM208 TMEM258 TMEM260 TMEM41B TMEM43 TMEM50B TMEM59 TMEM87A TMEM9B TMSB10 TMX1 TMX2 TMX4 TNKS2 TNPO1 TOB1 TOMM20 TOMM40 TOMM70 TOP2B TOPBP1 TOR1AIP1 TPI1 TPP1 TPR TPRKB TPT1 TRA2A TRA2B TRAFD1 TRAK2 TRAM1 TRAPPC2L TRAPPC3 TRAPPC4 TRAPPC8 TRIAP1 TRIB1 TRIM13 TRIM24 TRIM28 TRIM37 TRIM44 TRIM8 TRIP12 TRIP4 TRMT112 TRMT5 TRMT61B TSC1 TSC22D1 TSEN34 TSG101 TSN TSNAX TSPAN14 TSPAN3 TSPAN31 TSPO TSPYL1 TSPYL4 TSR2 TSTD2 TTC19 TTC3 TTI1 TTLL12 TUBA1A TUBA1B TUBA1C TUBA3C TUBA4A TUBB TUBB2A TUBB3 TUBB4B TUFM TUG1 TXN TXNDC15 TXNDC5 TXNDC9 TXNIP TXNL1 TXNRD1 TYW1 U2AF1 U2AF2 UAP1 UBA1 UBA2 UBA3 UBA52 UBAP2 UBB UBC UBE2A UBE2B UBE2D2 UBE2D3 UBE2E1 UBE2E3 UBE2G1 UBE2I UBE2K UBE2L3 UBE2L6 UBE2N UBE2Q1 UBE2Z UBE3C UBE4A UBL3 UBL5 UBP1 UBQLN2 UBR4 UBR5 UBR7 UBXN2B UBXN4 UFC1 UFD1 UFL1 UFM1 UGCG UGP2 UIMC1 UNC119B UNC13B UNC50 UPF3A UQCR10 UQCR11 UQCRB UQCRC2 UQCRFS1 UQCRH UQCRQ URM1 UROD USO1 USP1 USP11 USP14 USP15 USP16 USP22 USP25 USP3 USP32 USP33 USP4 USP47 USP7 USP9X USPL1 UTP14C UTP18 UTP6 UXT VAMP3 VAPA VBP1 VCL VCP VDAC1 VDAC2 VDAC3 VEZF1 VGLL4 VIM VKORC1 VOPP1 VPS26A VPS28 VPS35 VPS4A VPS4B VPS52 VPS54 VPS72 VTI1B WAC WARS1 WASHC4 WDR12 WDR26 WDR45 WDR45B WDR55 WDR7 WDR82 WDR83OS WHR1 WIPF2 WIPI2 WNK1 WSB1 WSB2 WTAP WWC3 WWP1 XBP1 XPO1 XRCC5 XRCC6 YARS1 YBX1 YLPM1 YME1L1 YPEL5 YTHDC1 YTHDF1 YTHDF2 YTHDF3 YWHAB YWHAE YWHAH YWHAQ YWHAZ YY1 YY1AP1 ZBTB11 ZBTB5 ZC3H11A ZC3H14 ZC3H15 ZC3H7A ZCCHC8 ZDHHC6 ZDHHC7 ZFAND3 ZFAND5 ZFAND6 ZFR ZMIZ1 ZMPSTE24 ZMYM4 ZMYND11 ZMYND8 ZNF106 ZNF146 ZNF148 ZNF160 ZNF207 ZNF22 ZNF24 ZNF264 ZNF266 ZNF32 ZNF331 ZNF410 ZNF544 ZNF587 ZNF611 ZNF638 ZNF692 ZNF7 ZNF706 ZNF91 ZNHIT3 ZPR1 ZZZ3

Column: pone.0022859.s010.xls-Table_S3-Unnamed_1
Caption: genes (18.3% of total analyzed genes; TS genes and their FPEI were listed in **Table S3**)  The list of 2293 TS genes and their FPEI in 43 tissues. (XLS)  Click here for additional data file
Genes (2214): A1CF AADAC ABCA12 ABCA4 ABCA6 ABCB4 ABCC2 ABCC8 ABCD3 ABCG5 ABL2 ACACB ACADSB ACAN ACE ACE2 ACOX2 ACP3 ACRV1 ACSBG1 ACSBG2 ACSL6 ACSM5 ACTA1 ACTA2 ACTC1 ACTG2 ACTL6B ACTL7A ACTL7B ACTN2 ACTN3 ADA ADAM12 ADAM18 ADAM2 ADAM20 ADAM28 ADAM29 ADAM30 ADAM7 ADAM8 ADAMDEC1 ADAMTS6 ADAMTS8 ADARB2 ADCY10 ADCYAP1 ADGB ADGRE2 ADGRE3 ADGRF1 ADGRG2 ADGRG3 ADH1A ADH1B ADH1C ADH6 ADH7 ADIPOQ ADIPOR1 ADIRF ADPRM ADRA2C AFF4 AFM AFP AGBL5 AGER AGPAT4 AGRP AGXT AHR AHSG AHSP AICDA AIF1 AK5 AKAP3 AKAP4 AKR1B10 AKR1C4 AKR1D1 ALAS2 ALB ALDH3A1 ALDH3B2 ALDH4A1 ALDH8A1 ALDOB ALG3 ALLC ALOX12 ALOX12B ALOX15 ALOX15B ALOX5AP ALOXE3 ALPK3 ALPL ALPP ALS2CL AMBP AMDHD2 AMHR2 AMPD1 ANG ANGPT2 ANGPTL3 ANGPTL7 ANK1 ANKRD1 ANKRD2 ANKRD40CL ANKRD7 ANO1 ANO3 ANXA10 ANXA13 ANXA9 AOC3 APAF1 APBB1IP APCS APH1B APOA1 APOA2 APOB APOBEC2 APOBR APOC1 APOC2 APOC3 APOC4 APOF APOH APOM AQP2 AQP5 AQP7 AQP8 AQP9 ARAP3 ARG1 ARHGAP25 ARHGAP26 ARHGAP28 ARID3B ARL14 ARPP21 ARRB1 ARRB2 ARSF ARSJ ARSL ART3 ARVCF ASCC2 ASGR1 ASGR2 ASPH ATF5 ATP10B ATP11A ATP12A ATP1B4 ATP2A1 ATP2A3 ATP2B3 ATP2C2 ATP4A ATP6V0A4 ATP6V1B1 ATPAF2 ATRNL1 ATXN3L AURKC AVP AXIN1 AZGP1 AZU1 B3GNT3 B4GALNT1 B9D2 BAAT BAGE BAHCC1 BAIAP3 BANK1 BARX1 BARX2 BATF BATF3 BBOX1 BCAS1 BCAT1 BCHE BCL2A1 BCL2L1 BCL2L14 BEST1 BEST2 BHMT BHMT2 BICD1 BIN2 BLK BLVRB BMAL2 BMP1 BMP10 BMP2 BMP2K BMP6 BMX BNC1 BNC2 BNIP3L BPGM BPI BPIFA1 BRDT BRINP2 BRSK2 BTC BTG4 BTNL8 BUB1 C11orf16 C1orf105 C1orf116 C2 C22orf31 C3AR1 C3orf52 C4BPA C4BPB C5 C5AR1 C5AR2 C6 C8A C8B C8G C9 CA1 CA10 CA14 CA2 CA3 CA4 CA5A CA6 CABP1 CABYR CACNA1A CACNA1S CACNB1 CACNB4 CACNG1 CACNG2 CACNG3 CACNG4 CADM3 CALCB CALML4 CALML5 CAMK1D CAMK2A CAMP CAND2 CAPN11 CAPN3 CAPN6 CASP5 CASQ1 CASQ2 CASS4 CATSPERB CATSPERG CATSPERZ CAV3 CBL CBLC CBLN1 CBS CCDC177 CCDC198 CCDC33 CCDC68 CCDC7 CCDC70 CCDC81 CCDC87 CCIN CCK CCL13 CCL16 CCL19 CCL20 CCL21 CCL22 CCL25 CCL27 CCL5 CCL7 CCN4 CCN5 CCN6 CCNA1 CCNE1 CCNJL CCNO CCR1 CCR2 CCR3 CCR9 CCRL2 CCT6B CCT8L2 CD14 CD177 CD19 CD1A CD1B CD1C CD1D CD1E CD209 CD22 CD244 CD28 CD300A CD300C CD33 CD36 CD38 CD3D CD3G CD40LG CD5 CD5L CD6 CD69 CD70 CD72 CD79B CD86 CD8A CD8B CDA CDC25C CDC34 CDC42EP2 CDCA3 CDCA8 CDH15 CDH16 CDH17 CDH18 CDH22 CDHR1 CDHR5 CDKL1 CDKL3 CDKN2C CDKN3 CDSN CDX1 CDX2 CEACAM1 CEACAM3 CEACAM5 CEACAM6 CEACAM7 CEACAM8 CEBPE CEL CELA2A CELA2B CELA3A CELA3B CEP43 CEP85 CES1 CES3 CETN1 CETP CFAP45 CFAP46 CFAP69 CFHR2 CFHR4 CFHR5 CFTR CGA CHAC1 CHAD CHEK2 CHGB CHI3L2 CHKA CHODL CHP2 CHRD CHRDL1 CHRM5 CHRNA3 CHRNB1 CHRNE CHST11 CHST5 CHST7 CHST8 CIDEA CIDEC CIITA CISH CITED1 CKM CKMT2 CLC CLCA1 CLCA4 CLCF1 CLCN1 CLCN2 CLCNKB CLDN14 CLDN17 CLDN18 CLDN3 CLDN7 CLEC10A CLEC1B CLEC2D CLEC4E CLEC4M CLEC5A CLGN CLIC3 CLIC5 CLPB CLPS CLTCL1 CLXN CMA1 CNMD CNN1 CNNM4 CNOT9 CNPPD1 CNTN2 CNTN6 COCH COL10A1 COL11A1 COL11A2 COL14A1 COL16A1 COL17A1 COL1A1 COL2A1 COL4A1 COL4A2 COL4A3 COL4A4 COL9A1 COL9A2 COL9A3 COLEC10 COLEC11 COMP CORIN COX6A2 COX7A1 CP CPA1 CPA2 CPB1 CPB2 CPN1 CPN2 CPNE6 CPNE7 CPPED1 CPS1 CPVL CPZ CR1 CR2 CRABP2 CREB5 CRH CRHBP CRHR1 CRISP1 CRISP2 CRISP3 CRLF1 CRNN CRP CRTAC1 CRTAM CRYAA CSF1 CSF2RA CSF2RB CSF3 CSF3R CSH1 CSH2 CSHL1 CSN1S1 CSPG4 CSRP3 CST1 CST6 CST7 CST8 CTH CTLA4 CTNNA3 CTRB2 CTRC CTRL CTSG CTSW CUBN CUZD1 CWF19L1 CXCL10 CXCL13 CXCL14 CXCL3 CXCR2 CXCR3 CYB5R2 CYLC1 CYLC2 CYP11A1 CYP11B1 CYP11B2 CYP17A1 CYP19A1 CYP1A1 CYP1A2 CYP21A2 CYP24A1 CYP26A1 CYP27A1 CYP27B1 CYP2A6 CYP2A7 CYP2B6 CYP2C19 CYP2C8 CYP2C9 CYP2D6 CYP2E1 CYP2F1 CYP3A4 CYP3A43 CYP3A5 CYP3A7 CYP46A1 CYP4A11 CYP4A22 CYP4B1 CYP4F11 CYP4F12 CYP4F2 CYP4F3 CYP4F8 CYP7A1 CYTH4 CYTL1 DAZL DBH DCAF1 DCT DCX DCXR DDC DDN DDX25 DDX4 DDX43 DEFA4 DEFA5 DEFB126 DENND3 DENND4B DES DGKB DGKG DHRS11 DHRS2 DHX34 DIO1 DIO3 DIRAS3 DKK1 DKK2 DKKL1 DLEC1 DLK1 DLX5 DMRT1 DMTN DNAAF1 DNAAF8 DNAH17 DNAH6 DNAH9 DNAI1 DNAI2 DNAI7 DNAJA4 DNAJC22 DNAJC28 DNAJC3 DNALI1 DNASE1L2 DNMT3A DNTT DOCK5 DOK3 DOK4 DPEP1 DPEP2 DPEP3 DPYS DRC3 DRD1 DSC1 DSG1 DSG3 DUSP2 DUSP21 DUSP26 DUSP9 DXO DYRK1B DYRK3 DYSF E2F2 EBF2 EBI3 ECE2 ECM1 ECM2 EDC3 EDDM3A EDDM3B EDIL3 EDN1 EEF1A2 EFCAB6 EFNA3 EFNA5 EGF EGFL6 EGFL7 EHHADH ELANE ELAVL4 ELF5 ELL ELL2 ELN ELOVL4 ELSPBP1 EMILIN1 EMX2 EN2 ENO3 ENPEP ENPP1 ENTPD7 ENTREP2 EPB41 EPB42 EPCAM EPHA1 EPHA5 EPHB1 EPHB2 EPHX3 EPN3 EPPIN EPS8L1 EPS8L3 EPX EPYC ERMAP ERN1 ERN2 ESPL1 ESR1 ETNK2 ETV1 ETV2 EVPL EXTL1 EYA1 EYA2 EYA4 F10 F11 F12 F13B F2 F5 F7 F9 FABP1 FABP3 FABP4 FABP6 FABP7 FAM110B FAM163A FAM169A FANCA FAP FAT2 FBN2 FBP2 FBXO24 FBXO31 FBXO40 FCAR FCER1A FCER2 FCGBP FCGR2A FCGR2C FCGR3B FCHO1 FCN1 FCN2 FCN3 FCRL2 FDX1 FDXR FECH FES FETUB FEZF2 FFAR2 FGA FGB FGF14 FGF17 FGF18 FGFBP1 FGFR4 FGG FGL1 FHL3 FHOD1 FIRRM FKBP10 FKBP5 FKBP6 FKBP8 FLG FLNC FLRT3 FLT3 FLT3LG FLT4 FMNL1 FMO1 FMO3 FMO5 FNDC11 FNDC4 FNDC8 FOLH1 FOLR1 FOLR3 FOSL1 FOXA1 FOXD1 FOXE1 FOXG1 FOXI1 FOXJ1 FOXL2 FOXO4 FPR1 FPR2 FRAT2 FRMPD1 FRMPD4 FRS2 FRZB FSCN3 FSD1 FTCD FUT3 FUT6 FUT7 FUZ FXYD2 FYB1 FZD5 FZD9 G6PC1 G6PD GABRA6 GABRD GABRP GAD2 GAL GAL3ST1 GALK1 GALNT14 GAMT GAN GAPDHS GATA1 GATA4 GBA3 GC GCG GCKR GCM1 GCNT1 GCNT3 GDAP1L1 GDPD2 GFAP GFI1 GFI1B GH1 GH2 GHR GID4 GIT2 GJB1 GJB5 GJC1 GK GK2 GK3 GKN1 GLB1L GLB1L2 GLRX5 GLS2 GLT8D2 GLYAT GMIP GMPR GNA13 GNAL GNB3 GNG13 GNGT1 GNLY GNMT GP2 GPA33 GPC3 GPD1 GPR135 GPR137 GPR162 GPR35 GPR6 GPR88 GPRC5A GPSM3 GPT GPX2 GPX5 GREM1 GRIA1 GRIA3 GRIA4 GRIN2C GRIP2 GRK2 GRK4 GRM1 GRM4 GSG1 GSPT1 GSTT2 GUCA1A GUCA2A GUCA2B GUCY2C GYG2 GYPA GYPB GYPC GYPE GYS2 GZMH GZMK H1-3 H1-4 H2AP H4C11 HAAO HABP2 HAMP HAO1 HAO2 HAPLN1 HAPLN2 HAS1 HAS2 HBD HBE1 HBQ1 HBZ HCRT HDAC11 HDAC5 HDC HEPH HGD HGFAC HHIPL2 HHLA2 HIGD1B HIPK3 HIVEP3 HJURP HK3 HLA-DQA1 HLA-DRB4 HLX HMGA1 HMGCS2 HMOX1 HNF1B HOOK1 HOXA1 HOXA11 HOXA2 HOXA5 HOXB13 HOXB6 HOXB7 HOXB9 HOXC13 HOXD11 HOXD3 HOXD9 HP HP1BP3 HPCA HPD HPN HPR HPS1 HPX HR HRC HRG HRH2 HS3ST3A1 HSD11B1 HSD11B2 HSD17B1 HSD17B3 HSD17B6 HSD3B1 HSD3B2 HSF2BP HSPA1L HSPA4L HSPA6 HSPB2 HSPB3 HSPB7 HTN1 HTN3 HTR2B HTR2C HYAL1 IAPP ICAM1 ICAM4 ICAM5 ICOS IFIT1 IFIT2 IFIT3 IFNA10 IFNAR1 IFNG IFT122 IFT56 IGF2BP3 IGF2R IGFALS IGFBP1 IGLL1 IGSF9B IHH IKZF3 IL10 IL11 IL13 IL13RA2 IL17RA IL18R1 IL18RAP IL1B IL1R2 IL1RN IL21R IL24 IL33R IL36A IL36G IL37 IL3RA IL6 IL6R INHA INHBA INHBE INKA2 INPP5J INS INSL3 INSL4 INSL5 INSL6 IQSEC2 IQSEC3 IRGC IRX4 ISOC2 ITGAX ITGB1BP2 ITGB6 ITIH1 ITIH2 ITIH3 ITIH4 ITPKA ITPR3 IZUMO4 JHY KALRN KCNA3 KCNA5 KCNAB1 KCNAB3 KCNC1 KCNE4 KCNF1 KCNIP2 KCNJ1 KCNJ12 KCNJ15 KCNJ3 KCNJ6 KCNK2 KCNK3 KCNMB1 KCNMB2 KCNN1 KCNN3 KCNQ1 KCNS1 KCNV1 KDM4D KDM8 KEL KERA KHDRBS2 KHK KIAA0319 KIAA0319L KIF17 KIF18A KIF1A KIR2DL3 KIR3DL1 KISS1 KL KLF1 KLF13 KLHL11 KLHL29 KLHL41 KLK1 KLK10 KLK11 KLK12 KLK13 KLK2 KLK3 KLK7 KLK8 KLKB1 KLRB1 KLRC3 KLRC4 KLRD1 KLRK1 KNG1 KPLCE KPNA5 KRT13 KRT16 KRT17 KRT2 KRT20 KRT31 KRT32 KRT33A KRT34 KRT35 KRT4 KRT6A KRT6B KRT75 KRT8 KRT85 KRT9 KRTAP1-1 KRTAP1-3 KRTAP2-4 KRTAP4-7 L1TD1 LAD1 LAG3 LAIR2 LALBA LAMB3 LAMC3 LAMP3 LAMP5 LAT2 LBP LCAT LCE2B LDB3 LDHAL6B LDHC LECT2 LEFTY2 LEP LGALS13 LGALS14 LGALS4 LGI1 LGR5 LHB LHX1 LHX2 LIF LILRA1 LILRA2 LILRA3 LILRA4 LILRA6 LILRB2 LILRB3 LIMS2 LIN7A LIPC LIPE LIPG LMAN1 LMO1 LMOD1 LMTK2 LOX LOXL1 LOXL2 LPA LPAR2 LPAR4 LPL LRCH1 LRP2 LRP2BP LRRC19 LRRC2 LRRC20 LRRC31 LRRC36 LSAMP LSP1 LST1 LUZP2 LY6D LYL1 LYPD1 LYPD3 LYZL6 MAB21L1 MAB21L2 MAB21L4 MACROD1 MAG MAGEA1 MAGEA10 MAGEA11 MAGEA12 MAGEA3 MAGEA4 MAGEA6 MAGEA8 MAGEB1 MAGEB2 MAGEB4 MAGEC1 MAGEC2 MAGEL2 MAK MALL MAP4K2 MAPK12 MARCHF8 MARCO MARK2 MASP1 MASP2 MAST1 MAT1A MATN1 MATN3 MATN4 MB MBL2 MBNL3 MBOAT7 MBTPS2 MC2R MCAM MCF2L MCM4 MDK MDM2 MDM4 MEFV MEGF6 MELK MEP1A MEP1B MGAM MIA MILR1 MINAR1 MISP MKRN1 MLANA MLF1 MLXIPL MME MMP1 MMP10 MMP11 MMP13 MMP15 MMP24 MMP25 MMP26 MMP27 MMP28 MMP3 MMP7 MMP8 MNDA MNX1 MOB3B MOBP MOG MOGAT2 MON1B MORC1 MPDU1 MPO MPP1 MPPED1 MRAS MS4A12 MS4A2 MS4A3 MS4A5 MSH4 MSLN MSMB MSRB1 MST1 MST1R MSTN MSX1 MSX2 MTARC1 MTNAP1 MTTP MTUS2 MUC13 MUC16 MUC2 MUC3B MUC4 MUC5AC MUC5B MUC6 MUC7 MXD1 MYBL2 MYBPC1 MYBPC2 MYBPC3 MYF6 MYH1 MYH11 MYH2 MYH3 MYH4 MYH6 MYH7B MYH8 MYL1 MYL11 MYL2 MYL3 MYL4 MYL7 MYL9 MYLK MYLK3 MYO16 MYO1A MYO1F MYOC MYOM1 MYOM2 MYOT MYOZ1 MYOZ2 MYOZ3 MYT1 NAA11 NABP1 NACA2 NADK NALF2 NANOG NAT2 NAT8 NBEAL2 NCAPH NCDN NCF2 NCF4 NCR3 NEB NECAB2 NEFH NEK2 NELL1 NEUROD1 NEUROD6 NFE2 NFIX NFKBIB NGF NID2 NINJ1 NINJ2 NKG7 NKX2-1 NKX2-2 NKX2-5 NKX3-1 NKX3-2 NLRP1 NLRP2 NLRP3 NME8 NMRK2 NMU NOC4L NOS1AP NOS2 NOS3 NOX1 NOX4 NPC1L1 NPFF NPHS2 NPL NPPA NPPB NPR1 NPRL3 NPTXR NPY NPY1R NR0B1 NR0B2 NR1H4 NR1I2 NR1I3 NR5A1 NR6A1 NRAP NRG1 NRIP2 NRP2 NRXN3 NTF3 NTS NTSR2 NUDT1 NUDT4 NUP155 NUP188 NUP62CL NVL NXF2 NXF3 NXPE4 OAZ3 ODF1 ODF2 OGN OIP5 OLAH OPRK1 OPRPN ORM1 OSBP2 OVOL1 OXCT2 OXT OXTR P2RX1 P2RX2 P2RX5 P2RY13 P2RY6 PACSIN3 PADI3 PADI4 PAEP PAGE1 PAGE4 PAGR1 PAH PAK1 PAPOLB PAPPA PAPPA2 PAQR6 PAX1 PAX2 PAX6 PAX8 PAX9 PBK PCBP3 PCDH1 PCDH12 PCDH8 PCDHGA10 PCDHGA8 PCDHGB5 PCK1 PCOLCE PCYT2 PDE10A PDE1B PDE4DIP PDE6A PDE9A PDHA2 PDIA2 PDLIM3 PDLIM4 PDPN PDYN PDZK1 PDZK1IP1 PECR PEX5L PFKFB1 PGAM2 PGGT1B PGK2 PGLYRP1 PGM3 PGM5 PGR PHF7 PHKA1 PHKG1 PHKG2 PHOX2A PHOX2B PI3 PIAS2 PIERCE1 PIGR PIK3CG PILRA PIMREG PIP PIPOX PITX1 PITX2 PIWIL1 PIWIL2 PKD1 PKDREJ PKLR PKP2 PKP3 PLA1A PLA2G10 PLA2G1B PLA2G2D PLA2G5 PLAAT1 PLAC1 PLCH2 PLEKHA2 PLEKHA6 PLEKHG3 PLEKHO2 PLEKHS1 PLG PLIN1 PLK1 PLK4 PLN PLS1 PLSCR2 PLXNA3 PLXNC1 PMCH PMEL PMEPA1 PMFBP1 PMP2 PNLIP PNLIPRP1 PNLIPRP2 PNMT PNOC PNPLA3 POF1B POGLUT2 POLL POLM POLR3D POMT2 PON1 PON3 POPDC2 POPDC3 POU2AF1 POU2F3 POU3F2 PPARG PPCDC PPEF1 PPFIA4 PPL PPP1R14D PPP1R17 PPP1R1A PPP1R2C PPP1R3A PPP2R3B PPY PRAME PRDM1 PRDM5 PRG2 PRG3 PRG4 PRKACG PRKCZ PRL PRM1 PRM2 PRMT7 PRND PROC PRODH2 PROZ PRPH PRPH2 PRPS1L1 PRRX2 PRSS1 PRSS16 PRSS2 PRSS21 PRSS3 PRSS50 PRTN3 PSCA PSD4 PSG1 PSG11 PSG2 PSG3 PSG4 PSG5 PSG6 PSG7 PSG9 PSORS1C1 PSORS1C2 PTAFR PTCD2 PTGER3 PTGFR PTGS2 PTH PTH1R PTHLH PTPN22 PTPRH PTPRJ PTPRT PTX3 PVALB PVR PXMP2 PXN PYGM PZP QPRT QTGAL RAB17 RAB27B RAB30 RAB3B RAB3D RAB8B RAD21L1 RAG1 RAPGEF1 RAPSN RARA RARG RARRES1 RASA3 RASGRP3 RASSF8 RBM38 RBMXL2 RBP4 RCAN3 RCN3 RDH16 RDH5 REG1A REG1B REG3A RELN REN RENBP REPS2 RETN RFX2 RGN RGS11 RGS13 RGS4 RGS9 RHAG RHCE RHCG RHD RHOBTB2 RHOD RIBC2 RIGI RIMS1 RIPOR2 RLN1 RNASE2 RNASE3 RNASEL RND1 RND2 RNF10 RNF123 RNF17 RNF186 RNF24 RNF32 ROPN1B RORA RPIA RPL10L RPL39L RPL3L RRP12 RSAD2 RSPH14 RSPH6A RTL10 RTN2 RUSC2 RXRG RYR1 RYR2 S100A3 S100A7 S100B S1PR4 SAA4 SAMD14 SARDH SATB2 SAYSD1 SBNO2 SBSPON SCARB1 SCD SCEL SCGB1A1 SCGB1D2 SCGB2A1 SCGB2A2 SCGN SCN3B SCN4A SCN5A SCN7A SCN9A SCTR SDK2 SDS SEC31B SECTM1 SELE SELENBP1 SELPLG SEMA3A SEMA3B SEMA6B SEMA6C SEMG1 SEMG2 SEPTIN4 SERHL2 SERPINA10 SERPINA4 SERPINA6 SERPINA7 SERPINB13 SERPINB3 SERPINB4 SERPINB7 SERPINC1 SERPIND1 SERPINE1 SERPINF2 SERPINI2 SFRP4 SFRP5 SFTPA2 SFTPB SFTPC SFTPD SGCA SGCG SH2D1A SH2D3C SH3BGR SH3BP1 SH3TC2 SHARPIN SHC3 SHCBP1L SHMT1 SI SIAH2 SIGLEC5 SIGLEC6 SIGLEC7 SIGLEC9 SIPA1 SIRPB1 SIRPG SIX1 SIX3 SKIL SLAMF7 SLC10A1 SLC10A2 SLC11A1 SLC12A1 SLC12A3 SLC13A1 SLC13A3 SLC13A4 SLC14A1 SLC16A4 SLC17A1 SLC17A2 SLC17A3 SLC17A4 SLC17A6 SLC18A1 SLC18A2 SLC19A1 SLC19A3 SLC1A6 SLC22A1 SLC22A11 SLC22A2 SLC22A4 SLC22A6 SLC22A7 SLC22A8 SLC25A10 SLC25A15 SLC25A31 SLC25A37 SLC26A2 SLC26A3 SLC26A4 SLC26A6 SLC27A2 SLC27A5 SLC28A1 SLC29A2 SLC2A2 SLC2A6 SLC2A8 SLC30A10 SLC30A3 SLC34A1 SLC34A2 SLC37A1 SLC38A3 SLC38A4 SLC39A2 SLC3A1 SLC44A4 SLC4A1 SLC4A3 SLC52A1 SLC5A1 SLC5A12 SLC5A2 SLC5A6 SLC6A13 SLC6A14 SLC6A16 SLC6A2 SLC6A20 SLC6A3 SLC6A4 SLC6A6 SLC7A10 SLC7A2 SLC7A9 SLC8A1 SLC8A2 SLCO1B1 SLCO1B3 SLCO2B1 SLIT3 SLITRK2 SLITRK5 SLN SLURP1 SMCP SMOX SMPD2 SMPX SMR3B SNCA SNCAIP SOCS7 SOHLH2 SORBS2 SOSTDC1 SOX11 SOX15 SOX17 SOX30 SOX5 SP1 SPA17 SPAG11A SPAG11B SPAG4 SPAG5 SPAG6 SPANXC SPATA1 SPATA6 SPATA7 SPDEF SPEG SPI1 SPINK1 SPINK2 SPINK4 SPINK5 SPINT1 SPINT3 SPMAP2 SPO11 SPP2 SPRR1A SPRR1B SPRR2B SPRR3 SPTA1 SPTLC3 SRD5A2 SRGAP2 SRPK3 SRPX2 SRRD SST SSUH2 SSX1 SSX2 SSX3 ST14 ST3GAL2 ST8SIA4 ST8SIA5 STAB2 STAG3 STAP1 STAR STAT4 STATH STC2 STEAP4 STRA6 STS STX11 STX1A STX3 SUGCT SULF1 SULT1C2 SULT1E1 SULT2A1 SUSD5 SVEP1 SYCP1 SYCP2 SYNE1 SYNGR4 SYNPO2L SYT2 SYTL2 TAC1 TAC3 TACC3 TAF7L TAGLN TAL1 TANC2 TAP2 TAT TBC1D22B TBR1 TBX19 TBX4 TBX5 TBXAS1 TCAP TCHH TCL1A TCN1 TCP11 TCP11L1 TDO2 TDRD1 TDRD12 TEAD4 TEKT2 TENM4 TEP1 TESC TESMIN TET3 TEX13A TEX14 TEX15 TEX30 TF TFAP2B TFF1 TFF2 TFF3 TFPI TFPI2 TFR2 TG TGFB2 TGFBR1 TGFBRAP1 TGM1 TGM3 TGM4 TH THBS4 TIMP2 TIMP4 TINAGL1 TJP3 TKTL1 TLR1 TLR2 TLR4 TLR6 TLR8 TM4SF20 TM4SF4 TM4SF5 TM7SF2 TMC5 TMCC2 TMEM144 TMEM158 TMEM176A TMEM242 TMEM255A TMEM74B TMPRSS11D TMPRSS11E TMPRSS2 TMPRSS4 TMPRSS6 TMSB4Y TNFAIP6 TNFRSF10C TNFRSF10D TNFRSF11B TNFRSF13B TNFRSF17 TNFRSF25 TNFRSF4 TNFSF11 TNFSF14 TNFSF15 TNMD TNN TNNC1 TNNC2 TNNI1 TNNI2 TNNI3 TNNI3K TNNT1 TNNT2 TNNT3 TNP1 TNP2 TOM1L2 TP53TG5 TPM2 TPM3 TPO TPPP3 TPTE TRABD TRAPPC14 TRAT1 TRDN TREM1 TREM2 TREML2 TRIM10 TRIM15 TRIM16 TRIM25 TRIM31 TRIM58 TRMT2A TRMT9B TROAP TRPA1 TRPC4 TRPM1 TRPM4 TRPM6 TRPM8 TRPV4 TRPV6 TSBP1 TSGA10 TSHR TSKS TSNAXIP1 TSPAN1 TSPAN5 TSPAN8 TSPO2 TSSK1B TSSK2 TTC12 TTC38 TTC9 TTK TTN TTPA TTR TUBA3C TUBA3D TUBA4B TUBA8 TUBAL3 TUBB1 TULP2 TWSG1 TXNL4A TXNRD3 TYR TYRP1 UBASH3A UBE2H UBE2O UBQLN3 UCK2 UCP3 UGT2A3 UGT2B15 UGT2B17 UGT2B28 UGT2B4 UGT8 ULBP2 ULK4 UMOD UNC119 UNC5C UNC93A UNC93B1 UPB1 UPK1A UPK1B UPK2 UPK3A UPK3B USP2 USP29 VAMP7 VCX2 VENTX VGLL1 VGLL3 VIL1 VILL VIP VPREB3 VSTM4 VTCN1 VTN WDR62 WFDC1 WFDC2 WNT10B WNT2 WT1 XCL1 XK XPNPEP2 XPO7 YBX2 YOD1 YPEL1 ZBBX ZBP1 ZBTB32 ZC2HC1C ZCWPW1 ZDHHC18 ZFHX3 ZFY ZG16 ZIC1 ZIC3 ZMAT4 ZMYND10 ZNF165 ZNF230 ZNF280B ZNF335 ZNF385D ZNF391 ZNF473 ZNF646 ZNF747 ZNF821 ZNF862 ZNHIT2 ZNRF4 ZP2 ZPBP ZWILCH
